Gene lists read by software from the paper's tables and supplementary files (Rummagene). Names were converted to human gene symbols, whatever the organism studied; row order is not kept.

Genes (26): ESR2 ACHE NR1H2 PRKACA FABP4 JAK2 ADAM17 FABP3 NOS3 TRPV1 CYCS PIK3CG TRPM8 TNF KIT SHBG SRC INSR PTGS2 NOS2 MAPK14 RXRA ESR1 PGR VDR NR1H3
Column: Table_6.xlsx-Foglio1-Unnamed_1
Caption: of biological targets of bioactive molecules using the reverse pharmacophore mapping approach (84) ( **Supplementary Table 6**)  Click here for additional data file

Genes (10): CCN2 MYC THBS1 HGF DCN LOX FN1 COL1A2 THY1 CD34
Column: fendo-14-1141303.nxml--cAMP_CTRL
Caption: strength of the association between the target and the ‘cold induced thermogenesis’ phenotype ( **Table 4**)  Score of the six key nodes evaluated by VarElectESR1PPARANR1H3NR1H4RXRARXRG

Genes (10): CCN2 CD44 COL1A2 FN1 CCND1 IL6 COL1A1 THBS1 ERBB2 MMP2
Column: fendo-14-1141303.nxml--Unnamed_4
Caption: strength of the association between the target and the ‘cold induced thermogenesis’ phenotype ( **Table 4**)  Score of the six key nodes evaluated by VarElectESR1PPARANR1H3NR1H4RXRARXRG

Genes (6): ESR1 NR1H3 RXRA PPARA RXRG NR1H4
Column: fendo-14-1141303.nxml--Gene_Symbol
Caption: strength of the association between the target and the ‘cold induced thermogenesis’ phenotype ( **Table 4**)  Score of the six key nodes evaluated by VarElectESR1PPARANR1H3NR1H4RXRARXRG

Paper: PMC10014806
